Paper: PMC9127750
Gene lists read by software from the paper's tables and supplementary files (Rummagene). Names were converted to human gene symbols, whatever the organism studied; row order is not kept.

Column: NIHMS1795991-supplement-6.xlsx-Table_S9-NAME; NIHMS1795991-supplement-6.xlsx-Table_S9-DESCRIPTION
Caption: signaling in 25 mg/kg i.v.-treated tumors, as was observed in in-vitro-treated cells (Figure 5E; **Table S9**)
Genes (389): ELMO1, C19orf81, MACROD1, TYMP, PCDHGB1, GPR174, TRIM48, HIF1A, MZT2A, FBXL15, IER5L, IL32, EVL, ADAT3, POMK, CEMP1, FAM229A, LIME1, RHOU, HLA-DPA1, PFDN5, NDUFB7, TNNT1, DCXR, PRDX2, NXNL1, PRR22, DCT, APBA1, MAP1LC3A, CTRC, FUOM, UCN, PRSS35, NDUFA3, CCL2, NUPR1, CCDC88B, DEF6, ZP1, CDC42EP5, HES4, DPM3, MT2A, CEBPD, COX7A1, NPIPA3, METTL26, MT1E, ZNF444, UQCC3, TMEM256, COL7A1, CACNA1H, FXYD7, BGN, PI15, OLFM3, S100A13, TMEM150C, ITGA11, TRNP1, TNC, ADAM9, CLDND2, MYOC, MROH7, SLC27A5, HBE1, OPN3, PI3, FAT4, COBL, PTGS1, CXCL2, NDUFA13, EDF1, FXYD1, MAGEA2B, PRPH, PPDPFL, MAGEA2, CSMD1, KCNH2, PTX3, TMEM160, CAPN6, DHRS4, LOC101059915, C3, MANEA, CERS1, INHA, CORO7, SLC5A4, ZNF580, RNF208, CLEC2L, LSM7, GPAT2, NDN, LAT, HMCN1, TMEM164, TLR3, FTCD, SCAND1, CCDC85B, NEU3, EMILIN3, PAEP, LHFPL3, PTPRN, NR4A2, BMP6, BMP7, SAC3D1, OSBPL6, ZBED6, PALMD, A1BG, RECQL, MRPL55, TCAP, HSPB1, ROMO1, WFDC1, ANTKMT, HSPB2, ATP5ME, TPSB2, CKM, TRAPPC5, PCDHGC3, S100A4, JUND, NPFF, G0S2, SLC24A5, COMTD1, MCRIP2, EEF1A2, GABRA2, P2RX7, NENF, HSPG2, TF, RGPD6, ENO2, CIMAP1B, ADGRL3, SERPINB10, ABCA1, YPEL3, SLC30A4, SLC2A1, ANK3, ABCC2, ARHGEF16, FAM186A, STC1, IL1R2, TXNDC5, PDIA2, IFI27L2, CA9, PPTC7, RTEL1, CAPS, TPSD1, CRYAB, TREM1, IPO11, CRABP2, SCN9A, PTGES, GAS2L3, RABAC1, NRCAM, MRPL41, YJEFN3, APCDD1, APOC1, NPIPA7, VEGFA, SPAG4, METRN, GABRE, SPON2, SEPTIN1, IGFBP3, PNCK, UBD, PGP, MPZL2, NTHL1, FITM2, TNFRSF1B, NLGN4X, NPW, FLG, ATOX1, RAB20, CHCHD6, ARL2, LNPEP, EXTL1, MRGPRX3, CNFN, MEST, STK26, POSTN, CCDC154, OXLD1, NICOL1, TBC1D14, CLMP, BCHE, S100A3, FAM156A, BLOC1S1, MINDY2, PPP4R2, MRPL23, CXCL8, FOSB, MACF1, ADAM19, PMF1, WAS, MUC7, ZNF579, GSTM5, CKB, THBS1, REX1BD, GLI4, MAGED4, ERV3-1, MYO18B, BOLA2B, KCNA6, NOMO2, PRR5, AURKAIP1, NPIPA8, GAGE2A, PRDM16, MUC20, PGM5, SH3BGRL3, TMSB15B, SCRG1, CTNND1, ESPNL, HSD17B3, PAGE5, GRIN2D, HOXB8, SELE, NOMO3, TNFRSF25, P2RY1, TAS1R1, NDUFAF8, BCL7C, LRRC4B, SERF1A, CXCL10, HOXB5, MAGEB2, NPIPA2, SIGIRR, CDH15, BBLN, UQCC5, FGF23, B3GALT1, CLEC3B, CCDC141, TYMS, TPM2, RPLP2, MUC1, S100A6, LDLRAD3, N4BP3, NPDC1, ZGLP1, BIRC7, GPR158, TNS1, SLC30A1, TPSAB1, CAVIN3, NAT14, GADD45GIP1, GNAO1, SAP25, EIF3CL, ELOB, CSAG1, SERF2, DOCK5, ARHGAP25, FAM50A, KNL1, ATP5F1D, ANKRD37, TMEM91, TEK, SRRM3, SNCG, EVA1B, COL6A3, DDI2, MZT2B, BAIAP3, NUDT8, PRLR, DNAH6, ETFB, LRATD2, GTF2I, VAMP5, PKHD1, SERPING1, NAA38, NPTN, MAGED4B, RPS15, ITGB1, LOXL2, TEDC1, CRYBG3, HCFC1R1, JOSD2, LOC102724594, SYTL2, ARHGAP29, GAMT, HACD2, ITGB3, NCR3LG1, ADRA2C, TMED8, CTAG2, VCX, PCDHGB2, TMEM145, SERF1B, SYCE1L, PAXX, PDE10A, SOD3, FRRS1, TPSG1, KLHL11, LAMP3, IGFBP6, RPL35, ITGB8, SIRPB1, DHRS3, MRPL12, SUCNR1, ESPN, MAGEA12, EIF3C, RAB24, ACAD11, MTLN, SLAMF9, ZNF593, TSTD2, PET100, ABCC11, EGFL7, LAMTOR4, ZNF358, DGCR6, PCDHGA12, INSYN2B, INAFM1, RPL28, CHCHD10, CTXN1, FAM174C, PERM1

Column: NIHMS1795991-supplement-5.xlsx-Table_S8-Gene_symbol
Caption: κB (NF-κB) signaling, with resulting consequences on downstream RelB expression (Figures 3C and 3D; **Table S8**)
Genes (861): CAPG, CENPU, CTDSPL2, UBTD2, ZDHHC20, PGAP1, MYOZ2, ID2, TRAF1, GRAMD1B, PTGS2, FKBP1B, CCNA2, PRRX1, NRP1, CDCA2, CENPF, TSPAN15, NUP205, CKAP5, FAM111B, XAF1, PHGDH, LPXN, RAD21, TGM2, TMEM178B, GEN1, MAD2L1, KIF20A, IGFBP3, B4GALT6, PGLS, HSPA2, NSDHL, TRAPPC6A, SERPINF1, ATOX1, TPX2, FTL, ATP6V0D2, MCM6, ARHGAP11A, NUP58, RNF145, POLA2, FANCB, MAN2A1, C5orf34, HBEGF, SHCBP1, TINAGL1, BMF, IL17D, FBXO44, ZNF100, USP1, IFIH1, MCL1, HELLS, ZNF703, SEMA6A, SH3PXD2A, KITLG, SLC1A4, KLF2, CHST1, N4BP2, COL11A1, SOSTDC1, ARHGAP20, GRINA, ARHGEF11, KIF14, GCNT2, ROBO4, CLTB, SLC6A8, NCBP2AS2, COL1A2, CNTRL, ZFPM1, RIF1, NUPR1, ARHGAP5, SYNJ1, NOB1, AMOTL1, ATP6V1H, MSRB2, NFKBIE, RAPH1, PTMS, BAMBI, SMCHD1, SPC25, FAM111A, UGT2B7, SQSTM1, HMG20B, PLK4, TCAF1, FCMR, NPC2, RBBP8, DACT1, ITGA9, RNF150, DDRGK1, DTX4, RGS16, BRI3, CUTA, OCEL1, MAP3K4, HES6, SERGEF, NINJ1, NUDT14, FKBP5, NOP53, CLCN7, LIMCH1, NEDD4, ZFYVE1, REEP6, APOE, FDCSP, COL5A2, DLGAP5, IRAK2, PRC1, HOXD9, DDAH1, IL32, CHKA, NEBL, SLC39A13, RAB33A, CDC6, ADGRG1, DDIAS, UGT2B10, TMEM51, PNRC1, NECAB3, DMTN, MCRIP2, SLC7A8, ATP6V0C, KLF15, GDF15, BRIP1, ADAMTS3, HLA-B, CCNB1, PHF6, TTYH2, KIF2C, SLC4A7, KNTC1, PLOD2, CDK1, DOCK4, KAT2B, HHEX, RRAGD, PSAT1, MCM2, CHST3, VAT1, NDUFS8, TRIM47, PKN2, STXBP1, ID3, GRB10, DPYSL2, DLX2, OSBP2, DHCR24, PRUNE2, RIPOR2, ITIH6, ANKRD50, IRX6, CYP27A1, TCP11L2, RUNX3, PIGQ, TRIM63, PTPN14, RAD51AP1, CEP120, PHIP, CLDN4, GALNT7, KIFC3, VEGFB, PML, THEM6, GPC6, UBE2L6, CDK14, ARHGEF6, IL6ST, CBX5, NT5E, CYSLTR2, LRCH4, CHRDL1, ANKRD1, SLF1, GOLGA7B, G2E3, CERS4, LRRC8C, IGBP1, CDC25A, TRIB3, LPIN1, ATF4, FLNB, IL11, EDIL3, CERT1, CTSD, SGO1, ALDOC, NAMPT, HSD17B7, ADAM10, RELB, MCM10, CRYL1, SOCS2, SLC25A29, ALKBH8, FDPS, NIPAL1, QSER1, PHLDB2, SYTL5, TCF19, SLC4A4, SLF2, STAT5A, PTDSS2, UQCC4, PLEKHS1, SLC3A2, FST, RBM12B, DGKI, USP13, MX1, EDEM3, RPS6KA2, GYPC, ADSS1, APOC1, IQGAP3, RACGAP1, CYGB, PLA2G4C, PWWP2B, PHLDA2, SMC4, RRM1, CKAP2L, LPCAT1, SLC29A2, SLC35D1, PODXL, LMNB1, CDC27, PYCR1, THSD4, LIPE, TICRR, PDP1, ETS2, RIPK4, SYNPO2, CDC20, AFAP1, NUP160, DCT, TAMALIN, TOP1MT, GPNMB, RUMY4, RAB9A, CDKN3, MAFF, WDHD1, DNMT1, COMT, CASP8AP2, ACP5, PCDH20, XRCC2, FHDC1, DNPH1, NFKB2, TSPAN13, MET, TICAM1, ARID2, TKT, HAPLN1, FTH1, MMS22L, AP5Z1, NHLRC2, ARL8A, MALL, LONRF1, FGL2, PKIA, DIAPH3, NEK7, CKAP2, USP53, ARHGAP29, BLVRB, ALAS1, PCDH12, NRCAM, EBP, RASSF8, PPEF1, CLN3, SPRY4, DHTKD1, DPP7, EHBP1L1, INO80C, CEP152, TGFBR2, ANO3, PMEL, SSBP3, FADS2, PLB1, TMPO, PCLAF, SEMA3A, KRT12, COL9A3, MYC, GABARAPL1, SLC25A6, LCP1, IRF2, MARCKSL1, TNFSF9, ATP2B1, CCND1, ARHGEF10, CDHR1, TENT5C, CLASP2, IGF1, CHST11, KAZN, CLIC4, DSEL, UPP1, TNFAIP3, ECT2, SPON2, RPS6KA3, NKD1, TMEM100, CD74, SHROOM4, DHCR7, FREM2, PRR11, NUCKS1, RFWD3, UGGT1, RFC3, CYP51A1, RRM2, BANP, UBALD1, ZNF367, CENPE, ID1, CYP2U1, ZNF521, SQLE, VEPH1, EMB, ESPL1, ERRFI1, PTPRF, SLC25A1, CYP1A1, TOP2A, GRN, OPTN, FBXW10, UBXN6, PDZD2, CENPI, EXO1, FXYD3, FAM180A, JUNB, RTN4R, SH3RF1, MAD1L1, ZNF579, AKAP6, PEG10, SQOR, RGS10, FLRT3, WDR76, CEP55, PBK, OSGIN1, NDRG1, SRGAP2, IRF4, CRIP2, GTF2A1, BCLAF1, ARHGAP26, DUSP1, THBS2, MKI67, UAP1L1, DUSP10, UGP2, TENT5A, MAP2K2, TRIL, ERG28, ABCC2, SFRP1, IL1RAP, SIRPA, MLPH, COL4A4, RAB38, SF3B5, E2F8, SMC1A, KIF26B, CHN1, UGCG, MMP16, TMCC2, AZIN2, MDC1, RAB3IL1, NPFFR2, PLA2G3, NHS, ASB2, PLAT, GRAMD4, MRPL41, SGO2, TUBB4A, GIPC1, RIN3, MIMS2, BUB1B, BARD1, MX2, ARHGEF4, B4GALT5, DCSTAMP, KRABD2, DEPDC1B, OTOGL, DICER1, BIRC5, DBNDD1, ARSJ, LATS2, TF, ATP2B4, NUF2, RTP4, ZEB1, PNPLA2, BUB1, ZNF358, LURAP1L, MXD4, AREG, TSPO, SHISA2, UBC, CDH19, MAMDC2, GBA3, KIF18A, SMC5, TSC22D3, TNIP2, LOXL4, RNF19B, SPC24, AZGP1, HAGH, ANGPT1, ATG101, PCDH18, VEGFD, ATP5F1D, HSPB8, RAPGEF4, CCN1, ATP13A3, SMAD7, PPIF, DCBLD2, SNCA, LSS, AKAP12, GINS1, GBE1, DYNLT3, MT2A, OPRD1, ZNF675, HR, GJA5, HPCAL1, ZNF430, ANO1, RASGRP3, SLC38A7, MSH2, CENPK, LIFR, NAPA, DBI, MCM8, LGALS3, CDK2AP2, HES1, HMMR, JUND, TFAP2A, SLC6A6, CHAC1, CCNF, SCART1, FAM20C, CSF1, FIGN, ITGA6, CPA2, DEPDC1, TXNRD1, CST1, CD22, LAT, CUBN, SERPIND1, STX4, ITGA4, NCAPG2, C18orf54, PCK2, UBXN1, ABCA13, MPP4, RHOB, ACSS2, ASF1B, ANKH, MAF, TM7SF2, C3, LRRC15, STARD10, CEBPB, ZWINT, GMFB, ZNF622, CSTB, SPATS1, CTSE, RILPL2, STIL, PRDM8, CASP1, PPP1R15A, MCM4, UBD, KCTD12, NFKBIA, EPHA2, ACSL1, GRIK2, MBTPS2, PIM3, GALNT5, ATF3, CEP135, SMC2, MAN1A2, ASPM, FAM167B, KCNAB2, NDC1, SH3TC2, SCD, STRN, EHF, FLRT2, GTF2IRD2B, DEDD2, CSE1L, C2CD5, RUMY2, KNL1, ELOVL6, CARD6, APOLD1, NES, HSPA5, HMCN1, POGLUT3, ASAH1, CD200, COL12A1, TOLLIP, ZSWIM4, AFF2, GXYLT1, ATP6V1F, CDCA8, KIF15, NGFR, DEK, KIF23, WBP2, CLIP4, FANCD2, TEAD1, MAP3K10, KIF20B, ZNF827, SKP2, AXL, FASN, ASCC3, ARHGAP8, KCNK5, TTK, CST3, GPD2, ZNF438, ENTREP1, MBOAT7, HMGCS1, PRIM1, MXI1, SLC25A23, FBXO5, CREB3L2, CERS1, SEMA7A, AMOT, TXNIP, ESCO2, CLTA, ALDH1A3, PEPD, MPST, NEIL3, MINDY2, AGAP3, MMAB, INSIG1, TSPAN11, ITGA2, NCR3LG1, PJA2, HJURP, CABLES1, FDFT1, MTSS2, SPSB1, KRT80, SACS, MRPL34, TMEM47, ANLN, KLF4, TNFRSF14, RGS2, KIF11, FLVCR2, DLC1, FNDC3A, MFSD12, COL4A1, SLC12A7, JADE1, SHC2, FGFBP3, RFLNB, MSX2, KIAA0930, CAPN3, XPO1, CDCA7, SYTL2, ITGB3, BIRC3, RUMY1, NDUFS7, SLC5A4, CRISPLD1, TINCR, FGF11, SOX5, AURKA, STX3, GTSE1, GCNT1, HEATR5A, CTSA, DTL, PRTG, SNTB2, PLEKHF1, ADM2, RAP1GAP, SLC18B1, BHLHE40, LRRC8B, KIFC1, ZNF580, MICAL2, TMC6, SCARB1, ZNF92, QPRT, SAMHD1, RABAC1, ATAD5, BORCS6, FMNL2, ADAM19, MYORG, FAM117A, CIP2A, TYR, FAT1, NDC80, NIBAN1, TTLL1, HIGD2A, CDC7, RCAN1, PLD3, ZBTB38, TPRG1L, ATAD2, CTNNAL1, SNAI2, ARHGAP19, SFXN2, SAT1, SCML2, FN1, PRKCD, BBC3, UBE2T, PXYLP1, MAP3K9, APOD, GAS2L3, NR1H4, SLC2A6, ZNF292, ARL6IP1, CPA4, TYRP1, CERS6, RGS3, DNA2, IGFBP2, SLC45A2, NCAPH, TRIM16, MSANTD3, CEMIP, ABI3BP, C11orf96, RAB32, E2F2, RALGDS, PLA2G6, SKA1, GMPR, ENDOD1, ANP32E, AQP1, FGF1, ARPP21, BTBD3, NUP155, ABTB1, LIN9, P2RY1, REM1, GREB1L, PLEKHM2, CCDC88A, PHACTR1, FRAT2, RBL1, MBP, KLHL24, G6PD, CEP128, COL8A1, KIRREL1, PRNP, SLC7A5, ZWILCH, CDK6, GRB14, NR0B1, TSR3, CCNG2, CCN2, FPGT, WDR81, PALM2AKAP2, EMP3, PRKDC, MIS18BP1, TNIP1, ASNS, TAC1, MYBL1, FABP7, RGS1, ALOX12, ELOVL2, ZNF385B, PRDM7, NCAPG, ZNRF1, TALDO1, ITPRID2, HERC3

Column: NIHMS1795991-supplement-5.xlsx-Table_S8-Unnamed_8
Caption: κB (NF-κB) signaling, with resulting consequences on downstream RelB expression (Figures 3C and 3D; **Table S8**)
Genes (23): ZSWIM1, VPS51, PAK6, PYGO1, FPGT-TNNI3K, SAP25, PALM2AKAP2, NQO1, ZNF581, LZTS3, MSANTD3-TMEFF1, ARHGAP11B, SPN, PLCXD2, HLA-C, TMEM102, BACC1, PIR, PRR5, SLIT1, SPNS1, YY2, TMC4

Column: NIHMS1795991-supplement-5.xlsx-Table_S8-Unnamed_9
Caption: κB (NF-κB) signaling, with resulting consequences on downstream RelB expression (Figures 3C and 3D; **Table S8**)
Genes (7): LDB3, SCG5, TNNI3K, RNASEK, PALM2AKAP2, CAVIN4, PRR5-ARHGAP8
